Gene lists read by software from the paper's tables and supplementary files (Rummagene). Names were converted to human gene symbols, whatever the organism studied; row order is not kept.

Genes (1277): TRPM8 TMTC3 DNAJB14 TRPM7 IFI44L TRRAP JMY NSD3 GRK3 ELK4 RBM47 SRPK3 KCNN3 MAP3K5 PSME4 PHF3 RRN3 SRPK2 CLASP2 DDX6 SERPING1 GOLGB1 SLAMF8 EFR3A RBAK PSD3 RASSF8 NECTIN1 C1QTNF6 RAPGEF5 OAS2 IFI27 TIMM17A IFIH1 HPS3 TRPS1 SLC67A1 KDELR3 MGAT4A GCC1 TTC39B UGGT2 USF3 ZNF146 GPAT3 PAPSS2 RLIM RGPD6 MED13 MNT USP45 MACF1 SLFN5 CLIP1 EDEM3 CDCP1 EDC3 AP3M2 PCBP3 RBL2 SLC30A7 BLTP1 APPL1 FASTKD3 ARL1 ERCC6L2 TUG1 MORC3 MED13L CEMIP2 CXCL5 HMGN1 TNPO1 ATF2 KIAA1958 ZDHHC20 CPEB4 RIN1 PLOD1 ITPR1 POU2F1 PJA2 U2SURP C4B IQGAP1 ANKIB1 KLHL5 PAN2 MTF1 DNAJB4 SUN1 PANX2 IFITM3 ZBTB5 CEP170 ZBED4 RAP1GAP2 ALDH1B1 ARHGEF12 SLC9A3 INSR PLEKHA8 SP9 LAIR1 CARD19 RC3H2 NOTCH2 GBP3 RTTN ARID4B ABCA2 NKTR ADGRA2 ATP11B APAF1 ANKRD27 RBSN TBC1D8B KIR2DL3 SLC44A1 LGALS9 GTF3C4 OTOGL ZNF106 PDZD8 STOX2 MAGEH1 IRAK3 SLC26A2 CELSR1 SEC63 ERLEC1 MED1 PRLR KMT2C RPN2 MPHOSPH8 CCDC71L SFXN1 ELMOD2 SLC39A6 TULP4 HSPA1B UBE4A SLC22A15 ZNF561 CELF1 BIRC6 SMC5 AZIN1 NBPF8 ASXL2 SEMA3C P4HB GMCL1 FCAR OLAH PTPRJ C1orf74 EFCAB12 HSPG2 ASCC3 GPR180 COL1A2 ATP13A3 MORF4L2 YTHDC2 ALMS1 DOCK11 LGALS3BP CCNG2 WSB1 CEP170B DGKD RWDD3 ELP2 RNGTT TAB3 CPNE3 RAB8B SEC11C REV3L IL6 PCDHAC2 CDK5RAP2 CREB3L2 APOBEC3C HELZ STYX ATR ZNF737 APOL2 SATB2 UBN2 NUSAP1 DGKH HSPH1 FBXW7 BPTF IL18R1 NAV3 REC8 ADORA2A NOL4L SEC23A UBXN4 POMK GTPBP4 TPP2 ZC3HAV1 HDLBP LRBA NAA30 SETD3 DNHD1 COG3 PAQR5 ZNF75D SLC22A31 ENGASE TJP1 TAF2 MYSM1 ENTPD7 IKBIP MFN1 TGS1 ZCCHC7 HEATR5B CST6 SIPA1L3 QSOX2 NOL6 CTDSPL2 GBP1 PPTC7 GNLY ERV3-1 QKI MTCL1 COPB1 IREB2 PARP9 COPG1 KIDINS220 GGCX TMED7 SPIN1 WWC2 CLINT1 REL BCAT1 MIDEAS FLG KLHL11 TOGARAM1 UBR5 PCNX1 CLCN3 RUNX2 CYP1B1 HPS4 MX1 TRIM14 MYO9A PEX10 ADCY9 ERN1 VIRMA NRDC TBC1D16 MFHAS1 HSPA5 SLC2A10 PDIA5 KDM7A CSF3 SAMHD1 CSF2RB DNAJC16 PUM1 CACNA1G ATP7A SYVN1 ATRN SLFN11 FEM1C PIGN AFF1 MAN1A2 GABBR1 THBS1 SDC3 GALK2 COPB2 S1PR3 ARL17A ZEB2 GMPPB ZNF251 CBL BEND3 TMEM50B PARP12 RADX PNPLA8 TMED5 SPCS3 RAB11FIP1 RAB39A PSMA3 AAK1 TTBK2 THOC2 SHANK1 DSE SH3GLB1 LYST DENND4C AGPAT4 FGF2 BMPR2 UTRN TAF1 SURF4 NFYA FICD NIN NOTCH1 RPN1 WRN TSLIG3A CRELD1 AFF4 IQGAP2 SP1 ALG2 RSAD2 HEATR1 VPS13D UGP2 FKBP14 PRMT5 N4BP2 PRRC2C STAT2 TRIO MTFR1 GOT1 WDR35 NBEA DMTF1 C1QTNF1 LYN OAS1 MCC MIER1 C17orf67 UFL1 ERO1A USP9X AKNA IL1R2 TET2 RAD23B TRIM25 LIPT1 PGAM5 EXOC5 TENT5A MARCKS PLSCR1 ECPAS FAM199X AGRN CAND1 TRPM2 SEPTIN10 PIK3C2A EXOC6B IPO8 TRIQK MARF1 SF3B1 PTPRS ZNF398 GNL3 CCDC18 PIK3CA SHPRH PPP1R2 HIVEP2 ARL2BP TBC1D32 GPATCH2L XPO1 ITPRIPL2 TMEM200A TNFRSF10B SLC25A24 NFAT5 UVSSA NIPBL TSLIG3C UBR4 NEDD4 MON2 OSBPL8 ST6GALNAC4 ADGRG1 SEC23IP DDX3Y PIBF1 ATAD2B KANK1 ARHGAP12 DHX15 ZNF516 TASOR CLTC BTN3A3 SLC30A5 SPAG9 NBPF4 ATP7B ZNF121 PDE5A POLK OAF ZFP69B ZDHHC11 DDX18 KMT2D PPP1R15B MTMR4 CMPK2 IFIT5 HLTF ACAP2 INTS8 CDK5R1 SAP130 OXR1 SLC28A3 XPO4 SLC25A29 PDCD11 NDUFV2 SLC27A1 SEC31A ZFYVE16 GOLGA6L9 NPIPB9 UFM1 LY6E SPTBN1 MTMR9 WDR27 EGFR SPEN NUP43 MMD ERP44 EPSTI1 RAD54L2 ST3GAL1 TMEM87B PUM2 DPYD TGFBR2 MYO10 TFG ACADSB SLC43A2 HERC2 PTPN3 NCOA2 IL1R1 FAM114A1 FKBP7 XRN1 WNT5A BRPF3 NOLC1 AKAP11 RBMS1 LARP1B GK5 RPGRIP1L COPA SEC61A1 ISOC2 HERC6 P4HA2 ST3GAL3 ERCC4 DMXL1 ZMYM2 PPBP MAMDC4 CDR2 ETV3 SLC22A5 SOS1 RBM25 RAB3GAP2 CNR1 PUS7 SH3RF1 LMAN1 EPAS1 SEC23B SPCS2 SEL1L3 MALT1 PRPF4 SIGLEC1 ROCK2 TASOR2 STT3B ADAM28 ZNF609 E2F7 CCDC85C MBP LMBR1 PRRX1 USP32 USP37 ASAP2 XRRA1 WASHC4 ATP2A2 HSPD1 NOMO2 PRPF40A IL6ST MDN1 LRRC45 APCDD1L P4HA1 USP24 CUL9 CD22 SSR3 KBTBD6 MSTO1 HUWE1 NECAB3 ERO1B S100A8 PARP14 CADPS2 DPY19L4 ZNF614 G3BP1 ABLIM3 DPY19L3 SLC41A1 CLCC1 VAC14 NUS1 EGLN2 WDR36 TRAPPC10 UNC5B SLC7A6 IL1A MCEE TCF12 ICAM5 ATF7IP2 PGGHG IL36G FTH1 PGS1 CFAP97 RICTOR FBXO11 NECTIN3 CD93 LPP HEATR5A MGA TP53BP2 SND1 OSCAR PPP1R12A BCLAF1 TRIM5 ZFPM2 SEH1L EVL ESPL1 ORC3 TYMP SERP1 COL7A1 SEL1L SOCS4 YME1L1 STAT4 GOLGA5 ATF7IP MIB1 SETX ADAR CAMSAP2 IKZF1 WWP1 KDM5A MYO1B C11orf24 RB1CC1 CASP1 JARID2 FMN1 USP34 ELK3 CHORDC1 ATP2B1 ABCC1 DYNLT5 AKAP12 ADGRL4 ARK2N HMBOX1 SLF2 HIP1 TBC1D31 BTN3A1 ZNF805 CEBPA BRWD3 OSBP DHFR2 SLC6A6 PFKFB4 RBM12B NAMPT ITGB1 SELENOI FYB1 ZBTB39 XPR1 FAM3C TRIP11 G3BP2 B4GALT4 NUP58 ANKRD52 ITGB3 SLC17A5 MANF HSPA1A CTSL MKNK2 F2RL3 DNAJB11 IDH3A NRG1 SLMAP SLC38A10 COG5 G2E3 RFFL GSDME FOCAD AHRR ZNF81 MYO5A PRRC1 STRN GTF2H2C DYNC1LI2 DNAJC3 PDGFRA CHD7 ZBTB20 ZNF841 TAOK1 RCN3 UBA6 PURA GLCE ZNF800 SLC16A6 AKAP9 SH3YL1 IL31RA TTN JAK1 MGAT5 ROCK1 CCPG1 PDGFA ERAP1 CEP72 PCGF5 BMP8B PHC3 UBP1 SRP54 CAPN7 AP5B1 ME2 KRTCAP2 ITGB3BP ARID3A ZNF808 SLC26A11 ATG16L1 CPM NUP160 LIME1 IFI35 UCN2 SLC12A7 EIF2AK2 ZC3H12C CD163L1 NT5C2 ADAM17 PDIA6 DENND4A OSTC COG6 IFI6 SSH1 FGD4 NUFIP2 CRYBG1 CSNK1A1 RIMS3 CSF2 ZNF70 CERS6 VEPH1 CSNK1G1 SCARB2 TRIM22 TMEM263 AMER1 DDOST SH2B3 NLRC4 IRF5 WDR75 KMT2E ARHGAP6 PUS7L CAPRIN2 PHF1 APC2 STX17 ZFYVE28 CARD10 CDK6 SOCS7 ATP2C1 L3HYPDH AMPD3 MAFB FAM216B GALNT4 TNXB ITPR3 EBF1 SLC37A3 ALG11 ISCA2 CDK13 SPTLC1 BOD1L1 CNST PDPR LRP12 ACSL1 FCRLB HSD17B4 DNAJC10 IL1RAP NUCB1 PRKDC USP38 MAPK6 RAD50 TFEC CYBRD1 B3GALNT2 SLC16A1 IL23A CDYL2 SLC30A1 INTS3 NDUFA7 SMG1 NCF1 TMEM41B ATP6V0A2 EFCAB14 KLHL15 NPL SMCHD1 PYCR1 TCF20 SLC52A2 MTF2 KCNT1 NCOA7 ANAPC1 ITPKA CDC42SE2 ZSWIM5 TM2D2 LGMN GFPT1 ZNF292 INHBA CRYZ ZNF217 SAMD9 IFT27 AP4E1 MTDH BTBD9 KDELR2 EDEM1 GLIS3 MKLN1 IGF2R C5AR2 ATP9A URB1 ICE2 PPARGC1B SOX5 PLEC MAGED1 BAZ2A HSDL2 SPTY2D1 EGR1 TBC1D12 TAGAP DDX60L MGST1 TMTC1 HACD3 NIBAN1 EIF2AK3 PDIA4 HYCC1 TWIST1 NUP98 GFPT2 SAMD8 ANKRD12 SP3 GORAB MS4A7 RAI14 ECI2 KLHL36 SLC7A8 ZNF783 EPHB3 MAP6D1 SETBP1 THBD CASP8AP2 IRF9 GABRR2 PTPN12 BAHCC1 NEU3 TIPARP CAPN15 ELP1 PPM1K SRPRB RHOH FAM124B ITCH ZHX1 ARL5B BRWD1 LIPH ATP2B4 CRISPLD2 ZBED6 PRP4K TRAPPC8 BLVRA VAV3 CA12 CFAP263 COA7 SP100 TRIM56 ZEB1 NUDT22 SLC9A7 NF1 HIPK2 SETD5 MAP4K3 TMEM39A TRAP1 TUT7 NRP1 BACH1 LAMA5 KIF5B SSR1 GORASP2 TCEA1 PMFBP1 C15orf62 BBX ZNF236 GPR35 FBXL6 CPD BCKDHB GOLM2 OSMR ARFGEF2 NUP50 RREB1 SACS ALDH6A1 ANKRD17 ADAMTS7 EFCAB7 MCFD2 LRRC2 PHF6 PHIP TPR MYCBP2 NBEAL1 CDH15 DDHD1 CALU DHX33 SEC24A PCNX4 NUP133 PPIB SAMD9L KCP DTX3L UBN1 HPS5 HS3ST3A1 DDX17 STK26 C2orf69 NBPF6 QSER1 DCN FAM120A PGM3 CRYBG3 MMP9 ZNF148 NOTCH2NLA RALGPS2 MAP3K20 CCHCR1 STT3A CHD1 SLC8A1 WFS1 ESCO1 AGO2 ARRDC3 TNFAIP6 DONSON WDFY1 CTSO ASPH ADAMDEC1 PTAR1 TTC3 TMEM181 KLHL8 HIPK3 DCP2 RIC1 TNKS2 SLC26A6 PAPOLA NBPF9 CCSER2 TTC17 LYSMD3 FBN2 TXNRD1 PRKCZ CMYA5 IPO5 OBSCN FBXO30 IFI44 GFAP HIPK1 EIF5 SGTB SEC22B RPL17-C18orf32 LAP3 DHX58 NBAS SLC35B1 ANO6 FYCO1 BTAF1 PAG1 SDF2L1 NLRC3 SMCR8 OSGIN2 ERAP2 DNAJC6 RNF213 ZBTB41 ABCA1 MLEC WDFY3 LRP1 GLG1 SLC7A11 CHD9 GOLT1B CANX RBPJ PHACTR2 PRSS16 CLPTM1L PDE4DIP RUSF1 CALR MCM3AP DHTKD1 DDX21 IGFN1 IRF2BPL LTN1 ZKSCAN1 WNT7B APOLD1 TGFB3 HYCC2 DPP8 SLC10A7 FARP2 JMJD1C LMBRD2 SEMA4D LATS1 CSGALNACT2 RNF169 EDNRA HSPA6 MOSPD2 NBN ZKSCAN8 RALGAPA1 IL11 RFX8 SOCS5 RAPGEF2 CCDC88A DMXL2 STAT1 RIPK2 MEI1 AIFM2 ALDH18A1 UBE2J1 EIF2AK4 P2RY1 EML5 MKKS PPP3CA AP3B1 SIL1 NPTX1 LRRC58 CEP350 CYP19A1 RESF1 MAN2A1 NUCB2 VPS13B GOLGA4 STX2 ACAD10 GEMIN5 DIS3 RRBP1 DOP1B VPS13C STK4 CASP5 SOD2 SHANK3 LIMD1 MEFV CLGN ARFGAP3 EEF2K NHLRC2 AIFM1 RAB23 SERPINB7 PKN2 ABCA13 CLOCK TEAD1 ZZEF1 FAM91A1 OTUD4 ICE1 OAS3 ZBTB37 DCP1A TNIK ITPRID2 DICER1 SLC25A36 NR2C2 MIA3 LNPEP SBF2 PDIA3 ZNF117 PHF20L1 SRXN1 TACC1 GPD1L STIM1 DDX60 SEMA4C TIGD1 RND3 SRGN SUCO YIPF6 GPSM1 LAMB3 ACSL5 USO1 ZNF460 SCAF11 MXD3 TUT4 NCOR1 ARL6IP1 DENND3 STAG1 KAT6A DNAJB9 UHMK1 TNKS NBPF15 HYOU1 RECQL DERL3 SH3PXD2B ZNF197 CCNT1 GBP4 GPC1 PIKFYVE GCN1 N4BP1 SFR1 PTPRH SNX19 ZNF770 MAGT1 ERBIN SLC9D1 ATXN7 GJC1 DIAPH2 LPIN2 MYO18A TOMM70 PIGA OASL ZRANB2 TMF1 SON TRAM1 RMND5A SOCS6 SGCG FOXO3 KLHDC10 SEC24D STAM CRELD2 NQO1 NTNG2 RIF1 GTF2I GJB2 LOC102724560 TBC1D8 ITGAV WDR49 KREMEN1 ADAMTS14 PDXDC1 GOLGA3 LCORL FCGR2A CHPF DGKE GPR65 RALGAPB TMEM123 COL1A1 CD2AP HECTD1 KLF13 MET ZNF12 ATP11A ACVR2B TRIM44 PPARA CEP290 BDP1 ZDHHC17 IBTK FBXL12 FBXO41 TMED2 HLCS LEPR GZF1 EMC2 RAB11FIP5 INVS LYRM7 TRIM2 CTNNBL1 BMP2K SLC2A13 DLL1 ANXA6 MAP1B NFKBIZ HELZ2 GMPPA UGGT1 ATP11C CD109 LCOR ATM ANKRD33B SLC4A7 BTBD8 RCAN1 SKIC3 MX2 HSP90B1 FCRLA GNPTAB IFIT1 NBPF3 VPS13A
Column: mbio.00374-26-s0010.xlsx-TableS5-Unnamed_12

Paper: PMC13344011
